Paper: PMC6433264
Gene lists read by software from the paper's tables and supplementary files (Rummagene). Names were converted to human gene symbols, whatever the organism studied; row order is not kept.

Column: pone.0214137.s004.xls-single_LOF_ATG_CHOL-gene; pone.0214137.s004.xls-single_LOF_ATG_GLUC-gene; pone.0214137.s004.xls-single_LOF_ATG_SBP-gene; pone.0214137.s004.xls-single_LOF_ATG_DBP-gene
Caption: results of association between these variants and studied traits and diseases are mentioned in **S3 Table**  P-values reported for the association between the traits evaluated and LOF variants.(XLS)  Click here for additional data file
Genes (7): ATG4C ATG5 ATG4D ATG3 ULK1 GABARAPL2 ATG10

Column: pone.0214137.s004.xls-single_LOF_ATG_HDL-gene; pone.0214137.s004.xls-single_LOF_ATG_LDL-gene; pone.0214137.s004.xls-single_LOF_ATG_TG-gene; pone.0214137.s004.xls-single_LOF_ATG_Insulin-gene
Genes (6): ATG5 GABARAPL2 ATG4C ULK1 ATG3 ATG4D

Column: pone.0214137.s005.xls-CHOl_MA_ATGCpGs-gene; pone.0214137.s005.xls-HDL_MA_ATGCpGs-gene; pone.0214137.s005.xls-LDL_MA_ATGCpGs-gene; pone.0214137.s005.xls-TG_MA_ATGCpGs-gene; pone.0214137.s005.xls-GLUC_MA_ATGCpGs-gene; and 3 more
Caption: The association of the studied CpGs and all traits and diseases are presented in **S4 Table**  P-values reported for the association between the traits evaluated and CpG sites in ATG.(XLS)  Click here for additional data file
Genes (21): GABARAP ATG4C ATG7 MAP1LC3A ATG9B BECN1 ULK1 AMBRA1 DRAM1 ATG16L2 ATG16L1 ATG5 MAP1LC3B GABARAPL2 GABARAPL1 ATG4D ATG9A ATG12 ATG3 ATG10 ATG4B
